Source: Rummagene, which extracts columns of genes from supplementary tables. Genes are given as human symbols even where the study used another organism, and not in the table's order.

Genes (36): ABCC6, AIRIM, ANTKMT, BMERB1, CLCN4, CPEB4, CPNE1, FAM91A1, FBXO4, GPRIN3, GRID2, HEMK2, IPO5, KCNE4, LRMDA, LYPLAL1, NUTM1, OR13J1, PABPN1, PCDHA12, PFDN6, PPP1R14B, PRPF40B, RARS1, RBP1, REX1BD, SEC14L1, SLC9A9, SYTL5, TSSK6, VTA1, YIPF3, ZC4H2, ZNF500, ZNF707, ZNF721
Column: biol-2022-0622-sm3.pdf-175-POLE3
Caption: Supplementary Table 2

Genes (42): ABCG1, ANXA6, APOBEC3F, ARHGEF38, ASXL1, CASP1, CATSPERQ, CCDC68, CDC50B, CDK1, CRELD1, CTSC, CYLD, DNAJC21, EHD3, EIF2D, FAM241B, FANK1, HPS5, HYAL3, IQSEC1, KIF5B, LRRC25, MDH1B, MIER1, OSBP2, PDXDC1, PIN4, PLAT, RNF208, SCAF8, SKA1, SLC25A32, SPESP1, TCF20, THEM6, TMEM190, TRANK1, TRIP6, UQCRHL, VENTX, YJU2
Column: biol-2022-0622-sm3.pdf-176-KCNF1
Caption: Supplementary Table 2

Genes (43): AKAP12, ARHGEF26, ARSL, ATP2B2, CALB1, CAMLG, CAPN5, CELF4, COG5, CREBZF, DGKH, DNAAF4, DNAJC19, DNAJC6, EDEM2, FAM209A, FBXO15, FRMPD4, GCSAML, GOLGA6B, GPN1, GPR37L1, HNRNPH3, KLHDC8A, KMT2C, LSM14A, MPL, NRG2, NRG3, OST4, PODXL2, RASSF8, SACM1L, SDHD, SEPTIN4, SLC46A1, SMARCA2, TBCCD1, VAMP4, WNT16, ZBTB39, ZNF514, ZNF776
Column: biol-2022-0622-sm3.pdf-177-SKA2
Caption: Supplementary Table 2

Genes (41): ABCC11, ATXN7L2, CDC42BPA, COLEC12, DARS1, ERI2, FBL, FGFR1OP2, GHR, GJD2, GOPC, GPATCH2L, HMG20B, HUWE1, LTO1, MID2, NTNG2, PIGO, PLCB1, POLR3E, PRPF3, PSMD2, PTER, RAB9B, RABEP2, RALGPS1, RFX7, RGL2, RPA3, SLC16A13, SLURP1, SMIM3, STX1B, TAB3, TCEAL8, TRAPPC4, TULP3, UBE2V2, ZBTB9, ZDHHC15, ZFP64
Column: biol-2022-0622-sm3.pdf-178-SGTB
Caption: Supplementary Table 2

Genes (42): ARHGAP12, ARL4A, B3GALT4, CCNL1, CHMP2B, COG8, CUL1, DDX25, E2F8, ELOA2, FAM174B, FAM181B, FPR1, GDI1, GLTP, GSTA4, GSTO1, HAS1, IGFLR1, IKZF2, IRAK1BP1, LRIF1, LYLDT1, MKX, MT1G, N4BP2, OXSM, PCDHAC1, PIM3, PLEKHF2, RBBP6, SAMD9L, SLC35A3, SLIT3, SVOPL, SYNE1, THEMIS2, TMEM107, TRMT2B, VEGFB, VPS28, ZNF391
Column: biol-2022-0622-sm3.pdf-179-TVP23A
Caption: Supplementary Table 2

Genes (38): AKR1C2, AKT2, ARL6IP6, CCDC112, CELSR3, CNPY4, CTSK, CXCR4, DIPK1B, FSTL5, FZD5, HS2ST1, IRGC, ITPA, MRPL45, NDUFAF2, NKAPL, ORAI2, PABIR3, PGAM4, PSG3, RPRD1A, SLC35A5, SLC47A1, SUGP2, TAC1, THSD4, TIMP1, TMEM14B, TNFSF12, TRIM4, USP7, UXS1, VIT, WDFY1, YEATS2, ZC3H7B, ZNF692
Column: biol-2022-0622-sm3.pdf-180-RRAGD
Caption: Supplementary Table 2

Genes (39): ACADS, B9D2, CACNA1A, CCDC136, CCDC177, CORO2B, EBLN1, EDF1, FOS, GABRG2, GSTM4, ITGB3BP, KGD4, KLHL6, MAP3K2, MASP1, MOB1B, NBN, NDUFA1, NEXN, NGEF, NTAN1, PLEKHA6, PSAT1, PSMA5, RELL1, RNF181, RRAS, SDS, SUCLG1, TMEM231, TNFRSF18, TRIM26, TTPAL, VN1R2, ZNF443, ZNF543, ZNF750, ZP2
Column: biol-2022-0622-sm3.pdf-181-GINS2
Caption: Supplementary Table 2

Genes (40): ACLY, ADAM23, AHCTF1, ANO6, AQR, ATP1A3, BCL7A, CCDC71, CDHR2, COL2A1, CRYGS, DENR, DNMT3B, EFS, GPER1, HIF1A, IFT38, LILRB2, MAP4K1, OSCP1, OVCH1, PALM3, PARD6G, PPM1A, PPRC1, PRMT3, RASL11A, RHO, SH3BP5L, SLC2A4, STAT5B, TBX10, TM6SF2, TMEM167A, TOLLIP, TRMT11, WFIKKN2, XRCC5, ZNF235, ZNRD2
Column: biol-2022-0622-sm3.pdf-182-LOC28385
Caption: Supplementary Table 2

Genes (36): ACAD10, AKR1A1, ARFGAP2, ARNT2, ATF5, AXIN2, C1orf105, CFAP61, COPS7B, DDX4, ENGASE, EPHA7, FLACC1, GLUD1, IAH1, LBX2, LIN9, MAP2, MB21D2, MGA, MTCP1, NAGPA, NICOL1, NUP153, OR2C1, PEG3, PGPEP1L, PSMB6, PWP2, REPS1, SLC25A37, SRSF6, TMEM248, WDR12, ZDHHC4, ZNF181
Column: biol-2022-0622-sm3.pdf-183-ABL2
Caption: Supplementary Table 2

Genes (41): ATAT1, ATP6V0C, BCO1, CCDC66, CDC42SE1, CNTNAP1, COPG1, CSKMT, CYP2J2, DCDC1, DNTTIP2, DOC2B, EPB41, FAM163A, FOXC2, H2BC13, HSDL1, HSPA5, IFNA1, IKBKB, KLHL5, LAMA5, MAB21L3, N4BP2L2, NHEJ1, NR2F1, OIP5, PLA2R1, PRKCQ, PTGDR2, RAB1A, RPLP1, RSAD1, STARD3, TLR4, TNP1, TTC1, VPS26B, ZEB2, ZNF276, ZNF555
Column: biol-2022-0622-sm3.pdf-184-MED1
Caption: Supplementary Table 2

Genes (42): ATR, C2orf68, CDIPT, CPSF2, DDI2, ENOX1, FGF7, GRSF1, GSG1, INTS14, IQCF1, KCNA5, KCNN3, KLLN, KRCC1, LAMP3, MGAT4C, MON1B, MYOM2, NPM3, PCDHB8, PTBP2, PTRH1, SCNM1, SEC24A, SERPINB1, SH3RF1, SLC44A3, SMTNL2, STOX2, STRIP2, SYN1, TIGD7, TLE4, TRIT1, TSEN34, USP10, ZCCHC4, ZNF106, ZNF319, ZNF491, ZNF589
Column: biol-2022-0622-sm3.pdf-185-LOC10050
Caption: Supplementary Table 2

Genes (37): ACBD3, ANK1, ASNSD1, ATP13A4, CPT1B, EEPD1, EFCAB10, FRK, GLA, GSTM3, KICS2, LATS1, LEP, LRRC8E, LTB4R, MAGI1, MIOX, NAA50, NPAS2, NRIP1, OXR1, P2RY12, PEAR1, PIANP, POLRMT, PPP1R12C, PPP6C, RASSF3, RRP12, RRP9, RSPO1, SFT2D3, SYT1, THNSL1, UBE2G2, UFSP2, ZFYVE21
Column: biol-2022-0622-sm3.pdf-186-SYCP3
Caption: Supplementary Table 2

Genes (40): ASTN1, C17orf100, CEP120, CEP76, CRADD, CYS1, DCAF12, ERMARD, GFER, GRIK2, HARBI1, HNRNPH2, IBSP, IFNB1, KDM4B, LCN10, LMTK3, MDH2, NUP160, PDE5A, PPP1R9B, RABEP1, SLC10A4, SLC39A11, SUSD5, TERB1, TESK2, THSD7A, TLX2, TM2D1, TMEM164, TNIK, UBE2V1, UROD, VANGL1, WARS1, WASF3, ZNF488, ZNF600, ZP1
Column: biol-2022-0622-sm3.pdf-187-GRAMD4
Caption: Supplementary Table 2

Genes (38): ADAR, ADPGK, ALDH3A2, ARHGAP44, ATP6V1G1, BEND7, CASK, CASTOR1, CDC37, CLDN20, COBLL1, CYP11A1, CYP20A1, DOT1L, E2F1, FAM199X, FBXO25, GNB1L, IL1R2, ITIH5, KDM5C, LARS1, LDLRAD4, LEO1, MOCS1, NLE1, NPY1R, NUP98, RCN3, RDH10, SATB1, SLC35G5, SUDS3, TLR8, URB1, VPS35L, WDR97, ZC3HC1
Column: biol-2022-0622-sm3.pdf-188-PTAFR
Caption: Supplementary Table 2

Genes (38): ACACA, ALDH1L2, ANKRD40, B3GNT5, BICD2, EIF3K, ERLIN1, GCSAM, GEMIN2, GLI3, GSPT1, IGF1, IGSF6, LCN2, LYZ, MAP9, MEX3A, MOGAT1, MTURN, NHSL3, NOL12, NT5C, PABPC3, PLA2G4C, PNRC2, QRICH1, RALGAPB, RETREG3, RPS6KL1, STAT3, STMN2, SV2A, TEX15, TGFBR3, TRPS1, WDR6, ZCCHC3, ZNF728
Column: biol-2022-0622-sm3.pdf-189-LINC00482
Caption: Supplementary Table 2

Genes (36): ADAM19, ADD3, AGGF1, AJAP1, AKNA, C1orf50, C3orf49, CEP57, CSAD, CSRNP3, ECSCR, EPOP, ERO1A, FER, FGF12, GABRA2, HCAR1, ITPRIPL2, JMY, KLHDC10, MED26, NDUFB6, NOC3L, PLCB4, PRMT2, QTMAN, SF3A1, SPOCK3, SSPN, STUB1, TMEFF1, TNNI3K, TNXB, TTC31, UBE2D2, WLS
Column: biol-2022-0622-sm3.pdf-190-OSBPL9
Caption: Supplementary Table 2

Genes (41): AMPH, APOL2, ASPH, BRF1, C12orf76, COX20, CYP3A5, DCT, DNAJC4, EML6, FAM24B, FNDC3B, G3BP2, GABRA1, GNG13, KIF16B, KLHL1, MAP4K2, MRFAP1L1, MYO5B, NAPG, OLR1, OPN4, PDCD1, PIGX, PROCR, PTPN1, PTPRF, RAB3GAP1, RAD51C, RBX1, RNF139, SPICE1, TBC1D31, TGFBI, TMEM163, TPD52L1, UBASH3B, VAX1, YIPF1, ZC2HC1B
Column: biol-2022-0622-sm3.pdf-191-RRN3
Caption: Supplementary Table 2

Genes (40): ACY3, B3GAT1, BAIAP2L1, BAMBI, BCAT1, C1QTNF6, CHCHD1, CRB1, DOCK1, ERH, FGFR2, FOXO4, FREM2, GALK1, GNB4, HOGA1, LCOR, LSM14B, LTA4H, MED25, MINPP1, MOSPD2, PARP8, PKNOX1, PLEKHM2, POLA2, PSG6, ROBO1, RPF1, RPRD1B, RSAD2, SIGLEC15, SLC4A8, TBR1, TIPIN, TRAF7, TSPAN31, TXNDC11, USP13, USP47
Column: biol-2022-0622-sm3.pdf-192-ATP6AP1
Caption: Supplementary Table 2

Genes (39): ACOT6, ACSF3, ASPHD2, BRWD3, BSPH1, CD27, CEP97, CHST14, CIB4, CIZ1, COPS4, CRY1, FBXO17, FEZ1, FLYWCH1, GRAMD2A, HSPA4L, LMNA, MAP1A, NEDD4, NIPSNAP1, PCMT1, PDCD2, PLAC8L1, PPIL4, PPP1R12A, PPP1R26, PRR13, RALGDS, RGS5, SCARF1, SIDT2, SYT5, TCERG1L, TET2, TP53I11, TRIM50, WBP1, ZNF417
Column: biol-2022-0622-sm3.pdf-193-PID1
Caption: Supplementary Table 2

Genes (38): ADAMTS1, AVPR2, C15orf61, C18orf54, CCN2, CDR2L, CNDP2, CREB3L3, DCDC1, DHX29, EIF4E, FAM228B, GBX1, KCNK13, MED13, MGAT5B, MPDU1, MPPED1, NEK8, NPHP1, OSGIN1, PI4KA, PLEKHG4B, PMS2, PRSS36, PUF60, RAB32, RASAL2, ROS1, SH3BP2, SLC17A5, SLC35B1, SLC9D1, SMIM8, SPAG17, TMCO4, TMSB15B, ZBTB24
Column: biol-2022-0622-sm3.pdf-194-RTN1
Caption: Supplementary Table 2

Genes (40): ABCG8, ABTB3, APBB3, ARAP1, ATP5F1D, BGN, CWF19L1, ESAM, FHIP1A, FLCN, G6PD, GID4, GMPPA, GRPEL2, GXYLT1, H4C16, HRCT1, KLHL12, LAMTOR5, LEPR, MAST4, NAIP, NUDT13, PCDH7, PLEKHO2, PMFBP1, RAPGEF3, RBM23, SUV39H1, TBC1D9B, TEF, TJP2, TMOD3, TOR3A, TRIM68, TSTD3P, VPS26C, ZC3H12B, ZFP92, ZNF510
Column: biol-2022-0622-sm3.pdf-195-JOSD1
Caption: Supplementary Table 2

Genes (37): ACTL10, AP3B1, AQP5, ATP13A3, BACH2, CD33, CLASRP, COL15A1, DUSP19, EIF2B1, ERP44, GIPC3, GTPBP3, HLA-A, HPD, INKA2, KCNJ9, KLHL31, KYNU, LTV1, MATK, MMGT1, MRPS14, NDUFAF3, OSBPL1A, PDK3, PEAK1, PEF1, QPRT, RWDD2A, SLC15A3, SLC22A31, SRSF1, TMEM115, TRPC4AP, TXNDC12, ZBTB47
Column: biol-2022-0622-sm3.pdf-196-MIR623
Caption: Supplementary Table 2

Genes (36): ADPRHL1, AMIGO3, ARFGEF3, ASXL2, CD163L1, CDH22, EGFR, FERMT2, FTSJ1, GPR173, HNRNPL, IMP3, INO80C, KRABD2, KRR1, MCC, MED12, MTCL3, MTRFR, P3H4, PEAK3, PLCG2, POC1B, PPM1G, PTGER2, RCL1, RNF103, SLC19A2, SLC22A3, SLC38A9, SNX11, TASOR, THUMPD2, WIZ, ZCCHC12, ZCCHC7
Column: biol-2022-0622-sm3.pdf-197-TMUB2
Caption: Supplementary Table 2

Genes (40): ADAMTS1, ARK2C, ARMCX4, ARVCF, ASPNAT, AZIN1, BPNT1, CACNA2D1, CADM3, CDC25B, CDKN2D, CIB2, CILP, CTTNBP2, EMG1, GYS2, HBB, KCNC4, KCNN1, LHCGR, NFKBIA, PCBP1, POU5F1, PPEF2, RIMS3, RNF180, SCRIB, SCRN3, SLC22A4, SLC30A7, SLC9A7, SP4, SRR, SRSF12, TBC1D5, THYN1, TLR3, TSGA13, TSPAN12, UBE2Q1
Column: biol-2022-0622-sm3.pdf-198-ATAD3B
Caption: Supplementary Table 2

Genes (39): ADAMTS1, ADSL, APH1B, ATG16L1, ATP8B2, CARS1, CD302, CDH4, CTPS1, DACT1, DHFR2, DNAJB14, ECT2L, ELAVL4, FBXO8, FCHO1, FCN3, GNB5, IMPACT, IPO4, KCNMB2, MFAP3, MRPS6, NINJ1, NPTN, PATE3, PBDC1, PPM1D, PTGES3, RBM10, RDH14, RELN, SLC25A38, SMIM24, SMPD4, TG, TRIM37, ZNF607, ZRANB1
Column: biol-2022-0622-sm3.pdf-199-LOC64333
Caption: Supplementary Table 2

Genes (34): ADAM20, AFAP1, ALG13, ALKBH4, APBA1, ARPC2, BAD, BBLN, ECRG4, EP400, FAM194C, FAM47E, GNAT2, GPR12, HPCAL4, KCNQ4, KRABD3, NOL4L, OR1D5, PCDHA11, PSMD13, RMI2, RNF182, SAT2, SERPINE2, SNX12, STAU2, TOR2A, USP32, VNN2, ZCCHC14, ZNF264, ZNF460, ZNF843
Column: biol-2022-0622-sm3.pdf-200-MLL2
Caption: Supplementary Table 2

Genes (43): AGPAT1, ARMCX3, BCLAF3, BRD9, CYP2E1, DHRS1, EIF1AD, ELL, FAM193B, GIPR, HAAO, HRH4, HSPB2, IFI30, IL18R1, IMPG1, ITCH, IWS1, KCTD6, KCTD8, LINGO2, LPIN1, M1AP, NDUFS5, NOP9, PCGF1, PPM1N, PTPN3, RALA, SATL1, SEPSECS, SNTG2, STARD8, STOM, TAS2R60, TMEM33, TUBA3E, WDR5, XPO1, ZNF263, ZNF592, ZNF646, ZNF674
Column: biol-2022-0622-sm3.pdf-201-ZZZ3
Caption: Supplementary Table 2

Genes (38): ADAM33, ADAMTS1, AHCY, ALMS1, AP2M1, ATAD3A, BKGD, COL1A1, DPP9, DYM, DYNLT2B, EDNRA, ERLIN2, GOLIM4, IL12A, IRF2BPL, LPCAT3, MYLK2, MYO3B, NPNT, NUPR2, OBSL1, PAQR3, PLPPR1, PRDX2, RAD54L, RNF141, SPRY4, TMEM204, TMEM220, TMPRSS13, TMX3, TRIM72, UBA2, USP38, VPS13A, VPS50, VPS8
Column: biol-2022-0622-sm3.pdf-202-TACR2
Caption: Supplementary Table 2

Genes (43): AP5B1, ATP6V0A1, C11orf24, CASP7, COMMD2, COX14, DHX15, DLG2, DMTN, DOK1, DUSP23, EDAR, ESD, FGD5, H4C5, LCTL, LEF1, MED24, MINDY4, MRPS27, NAA20, NCAPD3, NCR3LG1, NEDD8, NFATC4, OR4M2, PARP11, PNMA8B, POLR3B, RGS17, RND2, SAXO1, SCUBE3, SEC24B, SEC62, SLC1A3, TAF9B, TGFB1, TRMT9B, TXNDC5, UBXN2B, YTHDC2, ZBTB1
Column: biol-2022-0622-sm3.pdf-203-GFPT2
Caption: Supplementary Table 2

Genes (35): ADAMTS1, CCDC163, CSK, CST7, DISP2, DYNC2I1, EGR1, EPM2AIP1, FANCF, GLE1, GOLGB1, HEXIM1, KRT18, MAN1B1, MTMR12, MVK, MYCBP, ORC6, PPID, PRRC2A, SBK1, SCAMP5, SDF4, SHARPIN, SLC19A3, SLC2A12, STX3, STXBP3, THAP10, TUBB, UNC93B1, UROC1, VAPB, ZFP62, ZNF423
Column: biol-2022-0622-sm3.pdf-204-KCNJ1
Caption: Supplementary Table 2

Genes (41): ADH6, ALDH5A1, AMZ2, ATG9B, ATP7B, BORCS5, C6, CABIN1, DBT, ELP2, EME2, ENPP2, GPM6A, GPR35, HAVCR1, HLCS, IDH1, IL12RB2, INTS12, KREMEN1, LUM, MGLL, MRO, OTUD1, PPOX, PPP2R5D, PSMG2, PTPRT, RBFA, RBL1, RP9, RRM1, SIGLEC9, SLC26A7, SLC5A11, SPAG16, SPTB, STX16, TDP1, UBE2W, ZNF8
Column: biol-2022-0622-sm3.pdf-205-HSD11B1L
Caption: Supplementary Table 2

Genes (36): ABAT, ABCF2, ACBD6, ATF2, ATP11B, CACNA2D3, CBR1, CFAP206, CHRM4, FBXL20, GAD1, GLMP, IDS, KNTC1, LTAP1, MAST2, MUSK, NPIPB3, NRK, P2RY4, PABPC4, PML, PTPRE, RAD52, RFPL3, RNF215, RUVBL2, SGO2, SLC75A1, SMOC2, SNAI1, STARD13, TASP1, THOP1, XPA, ZNF628
Column: biol-2022-0622-sm3.pdf-206-MFSD12
Caption: Supplementary Table 2

Genes (38): AFF4, AGRN, ANKRD24, ARPC1B, BMP2, COL1A2, COL24A1, ECE1, ERGIC3, EXOSC1, FASTKD5, FMO2, FRMD3, KCTD9, LOXL3, LRP11, MIDN, PIGN, POLR2C, PPP1R3D, PTPRR, REEP1, RPP21, RPP25L, RPSA2, RYR3, SH2D1A, TAOK3, TMEM252, TP53BP2, TRIM66, TSEN15, UBXN11, VASN, VAV2, VDAC1, ZNF226, ZNF766
Column: biol-2022-0622-sm3.pdf-207-RACGAP1P
Caption: Supplementary Table 2

Genes (40): APOBEC3D, ARL1, CA10, CBS, CDC42BPB, CDKN2C, CHRDL1, CKAP2, CKM, CLEC1A, CNIH1, CSNK1G3, CTBP1, DHRS9, FCGR2B, GPSM2, GRIK3, INTS6L, IRGQ, JHY, LRRC31, LYG2, MAFB, NAA40, NUDT18, ORC2, PCBD2, PDZD9, PHC3, RASGRF2, RILPL1, RLBP1, STXBP5, TEKTIP1, TRAF3IP2, UTP6, ZFAT, ZNF395, ZNF502, ZNF682
Column: biol-2022-0622-sm3.pdf-208-SEC16B
Caption: Supplementary Table 2

Genes (40): AADAT, ACKR5, ANKFN1, BORCS7, CA3, CLTA, COLEC11, CWC15, DDX39A, DHCR24, ERCC5, FOXF1, GFUS, GNL2, GPC5, GREM1, H3-4, ING5, LGALS4, LHFPL3, MAEL, MBD3, METAP2, NOS1, RNF133, RUFY1, SF3B3, SGSH, SIAH1, SLC5A2, SREBF2, SSH2, TMEM182, TTC21B, UNC13D, USPL1, WFDC2, WWC2, ZNF267, ZNF410
Column: biol-2022-0622-sm3.pdf-209-SYNGR4
Caption: Supplementary Table 2

Genes (39): ACSM3, ALG9, C8orf34, CBLL1, CDK5RAP2, CFAP47, CFC1, CXCL11, DZANK1, ENPP5, GNG2, GRIK4, GYPC, HAUS7, HEY1, HGF, HMGCLL1, HS3ST4, KLHL17, KLHL9, MEN1, MIB1, MKI67, MRPL58, MYH10, NAA38, NEK11, OR52D1, PNISR, PNO1, PPP1R3G, RGS9, RXRB, SALL2, SLC24A3, SLC34A3, TAF1B, TGM1, TSPAN9
Column: biol-2022-0622-sm3.pdf-210-ELOVL6
Caption: Supplementary Table 2

Genes (36): AMOT, ANKEF1, AWAT1, CDC34, CRYM, DENND2A, DHDDS, EBF1, EZR, FDXACB1, FOXK2, GLYATL2, HIPK3, ING1, ITGBL1, LSM2, MMP9, MSL2, MYL3, NF1, PDGFRA, PFDN4, PLEKHA3, POMK, PSMD5, PUS10, SOX2, STX18, TECPR2, THAP4, TRPV5, TRUB2, TSSK3, WDR59, ZBED6, ZDHHC7
Column: biol-2022-0622-sm3.pdf-211-C5orf30
Caption: Supplementary Table 2

Genes (37): ACMSD, ANKRD13D, ARL13A, ATG2A, ATP6V1C2, CDK11A, DGCR6, DYNC1I1, H1-10, HBA2, HELZ, LIPA, LY86, MAP7D2, MCRS1, MMEL1, MN1, MRPL40, NCOA4, P3H3, PAK3, ROBO2, RRM2, SCAND3, SCG2, SPMIP6, SUOX, TAPBPL, TIMM17A, TMEM238L, TMPRSS4, TOX2, TPST2, TRIM36, TRIP11, WEE1, ZBTB10
Column: biol-2022-0622-sm3.pdf-212-SERINC5
Caption: Supplementary Table 2

Genes (38): ALG11, ANGPT2, ASCL5, CAMSAP1, CAPN14, CLN5, CNTNAP4, COA5, COPS2, CTDSP2, DLEU7, DPPA5, DRAXIN, DUS1L, EVI2A, FGFBP3, GPN3, IFFO2, INF2, MATR3, MRPL36, NOS2, NSG1, OTUD7B, PARP2, PCF11, PCID2, RPL6, SDK2, SLC25A23, TLK2, TNFSF13, TUBGCP5, UBXN1, UGDH, USP48, WHRN, ZSCAN12
Column: biol-2022-0622-sm3.pdf-213-RAB8B
Caption: Supplementary Table 2

Genes (39): ACVR1B, ADCK5, ADCY8, AKR1C1, ANKS1A, C3orf52, CCNK, CPNE2, CWC25, DGKZ, DNAAF11, DPH2, EEF1A2, EHD4, EIF4ENIF1, GOT2, HCRTR2, KCNK9, LSM1, LYRM4, MAP3K13, MORN5, NIPBL, NLGN3, NUP62CL, PDLIM1, PIP4K2B, PLN, POLG2, RGMB, RNF31, SGSM1, SLC8B1, SRSF2, TIAM2, TMC8, TMEM25, UCN2, ZNF660
Column: biol-2022-0622-sm3.pdf-214-ABCD1
Caption: Supplementary Table 2

Genes (41): ACOT13, ALG3, ANO5, ANXA5, ARHGEF2, BDP1, CASD1, CERS3, COIL, CP, CSMD1, DLG1, DPAGT1, EEF1D, FSHB, GGT5, GPR83, GPX7, KIAA1614, LETM1, MEAF6, MLIP, MRPS24, NCEH1, PDHX, POLQ, PPP2R2A, PSMD14, RALGAPA1, RARB, S1PR2, SLC5A8, SLX4IP, SPATA2, SPIB, TFDP2, TRDMT1, TRIM33, VPS33B, WDR55, ZNF664
Column: biol-2022-0622-sm3.pdf-215-MIR4499
Caption: Supplementary Table 2

Genes (38): AIMP1, ANKRD30B, ANKRD34A, ATG7, CATSPER1, CCDC25, CCNP, CLTRN, COMMD6, COX10, ELL2, ERN2, ICAM2, IL36R, KLHDC8B, MAML3, MESP2, MYNN, MYPOP, PIGH, PSME3, RASGRF1, RBPMS2, RNF2, SAMD12, SAMTOR, SHMT2, SLC25A25, SLC38A10, SMIM26, SOX10, SRRM4, SWSAP1, TFDP1, TLCD3B, TMEM221, WDR70, ZNF200
Column: biol-2022-0622-sm3.pdf-216-MIR103A1
Caption: Supplementary Table 2

Genes (37): ASIC1, CDCA7, CDK11B, CERT1, CHD2, CUEDC2, CYB561A3, ISCA2, KCTD14, KCTD3, LRRC75A, MFN2, MRPL43, MRPS15, MRTFB, NHP2, NIPSNAP2, PHLDB1, PIK3R6, PINX1, PKN3, PPP1R1C, PPP2R5E, RAF1, RIPK2, SHISA9, STARD10, SYP, TCEAL1, TRIM13, TRIM43, TTBK1, U2SURP, UNC119B, UPRT, ZDHHC5, ZMAT1
Column: biol-2022-0622-sm3.pdf-217-BBS5
Caption: Supplementary Table 2

Genes (39): ACTL7B, ADAM22, AK9, CYP27C1, DET1, DIABLO, DIS3L, DRC1, EIF1, FAM43A, HAUS8, IGSF1, IL1RAPL2, KIF3A, LAGE3, MAN2B2, MIA2, MOB3A, MSI1, NFU1, NPAS4, NR2C1, NR2C2, PCDHB3, PRDM1, PROK2, QSOX1, RFC1, RLIM, SCGB2B2, SCN8A, SEMA4B, SENP1, SETX, SNAP25, TFEB, TMEM187, UQCC4, USP12
Column: biol-2022-0622-sm3.pdf-218-KCNJ13
Caption: Supplementary Table 2

Genes (40): AJM1, AK7, AMACR, ASPM, ATP5F1E, CAPRIN2, CDC42EP3, CENPC, CPSF4, CRYBB3, CUTC, DBNDD2, DCHS1, DSCC1, EBP, EIF3F, EXOSC7, FAIM, FAM8A1, FOXK1, FOXL1, GCK, HAT1, IL12B, KDM2B, KLHL36, MCOLN3, MEX3C, MKKS, MYEF2, OCEL1, PABPC5, SARS2, SEC31B, SERP1, TMEM39B, TRIM39, UBR1, WNT2, YTHDF2
Column: biol-2022-0622-sm3.pdf-219-ZNF394
Caption: Supplementary Table 2

Genes (37): ACSBG1, ARHGAP35, C5orf47, CDC25C, CFAP100, CHCHD10, CSE1L, DMAC2, DNTTIP1, FAM110C, FAM114A2, FDX2, FIMP1, FOCAD, G2E3, GLI1, KCNQ2, KHDC1L, LMO3, MRPL14, MRPS23, MTRF1L, P4HA1, PIGQ, PLA2G6, POLE, PRPH, SEC22C, SLC14A2, SLC38A4, SLC7A2, SOS2, SOX17, SPIN1, THEM4, ZNF512B, ZNF768
Column: biol-2022-0622-sm3.pdf-220-L2HGDH
Caption: Supplementary Table 2

Genes (39): ACCSL, ACOT9, ADARB1, APLP2, BCL9L, BMPR1B, CEP135, CEP170, CLVS2, CNEP1R1, CPLX2, CTTN, DAZAP2, DRC10, DSE, FBXW11, GDPD2, GLCE, GOSR1, GPR132, HPCAL1, MAP2K5, MEIG1, MRPL9, MYBPHL, NBEAL1, NOB1, PER3, PIERCE1, PRRT1, RADIL, RND3, RNF212, SCEL, SHQ1, SLC27A3, TCF12, TUFT1, WASL
Column: biol-2022-0622-sm3.pdf-222-USP33
Caption: Supplementary Table 2

Genes (41): ADAMTS2, ADAT3, AFF1, ANKRA2, AP3M1, ATP5MK, CD151, CNNM3, COMMD3, DENND5B, DEPP1, DHX9, DNAAF9, EIPR1, FZD1, GALR1, GDF7, L1TD1, MAGI2, MAP3K14, METTL27, MME, MYH7B, NDUFAF8, NOP2, PHF21A, PLPPR2, POLD3, PPP1R13L, PPP2R2B, RNF11, SLC4A11, TM9SF4, TMC3, TONSL, UPF2, XPO7, ZNF398, ZNF415, ZNF594, ZSCAN30
Column: biol-2022-0622-sm3.pdf-223-ZNF576
Caption: Supplementary Table 2

Genes (41): ANKS6, APPBP2, ASAP2, ASB7, BEX1, C5orf46, CHTOP, CIAPIN1, CNIH2, CNOT1, DCAF10, DLL4, DNASE2, EFNA1, GABPA, GRWD1, ICAM1, IFI6, KCNS1, KCTD1, MAGIX, MLLT6, MMP24, ORC4, PIK3C2G, PNLDC1, PSMC3IP, PTCD1, PTPN6, RABL2B, SLC5A3, SLIRP, SSBP3, SUSD6, TFAP2B, TGFBR1, UACA, ZNF26, ZNF469, ZNF551, ZNF644
Column: biol-2022-0622-sm3.pdf-224-SOX21
Caption: Supplementary Table 2

Genes (40): ATP5MJ, ATP6V1E2, ATP8B4, B3GALNT1, BCAT2, BRIP1, CACNB4, CFAP44, CRBN, CREB3L1, DPM3, ECM2, EFCAB12, FBXL16, FOSL2, GAL3ST1, GHRL, GPD1L, HVCN1, IPPK, JADE2, JPH3, KCTD7, LGI1, LRIG1, MEOX2, PCCB, PCDHB5, PIP4P1, PMCH, PREX2, PSMD7, SAMHD1, SLC22A5, SLFN12L, SPDYE8, TRIM29, VARS2, ZDHHC18, ZNF540
Column: biol-2022-0622-sm3.pdf-225-MIR1914
Caption: Supplementary Table 2

Genes (44): A1BG, A1CF, ANKRD36B, ARHGAP25, ATPSCKMT, BAZ1B, BLZF1, CC2D2B, CDK19, CLIC1, CLPTM1, CRIPTO, DGLUCY, DHRS11, DOCK11, EML4, EMX1, FGF10, FHL2, GOLPH3, HMBS, HR, KIT, KLRD1, MARK4, MBD4, MEIS2, MS4A4A, PHKA2, PHYH, PILRA, PLRG1, PLXNA2, RBM34, SCAMP3, TANGO6, TBPL2, TRAIP, TREML4, TRIM46, VGF, WBP11, WWP1, ZNF281
Column: biol-2022-0622-sm3.pdf-226-MIR1292
Caption: Supplementary Table 2

Genes (38): ADD2, ADGRG2, AGPAT5, ANKRD55, ASGR1, BRPF3, C4BPA, CHST12, CLCNKB, COG1, DAB2, ELAVL3, ESYT2, FBXO22, FOXRED2, GLB1L2, GRINA, GTF2H2, MAB21L1, MAMLD1, MOAP1, NUFIP2, OSCAR, PTGIS, RAET1G, RGR, RNF167, SAFB2, SLC6A9, SNRPF, SPOCK1, TOP1MT, TWSG1, TXNL4B, WDR11, WNT5A, ZFYVE9, ZMYM6
Column: biol-2022-0622-sm3.pdf-227-NSUN6
Caption: Supplementary Table 2

Genes (35): ADRA2B, ALG12, AMPD3, AQP8, CHMP4B, CKAP5, CTRB1, DHRS12, DRC4, ENPP4, FAM151A, FBXO43, FLT3, FUNDC2, GPHRA, HACE1, HDHD3, HEATR1, KIF27, LPAR3, MRAP2, MRPS10, PHLDA1, RBM19, SLC2A1, SLCO5A1, ST7, TAS2R46, TMEM131L, TOP3A, TRIM7, TUFM, TYW5, WDFY3, ZKSCAN8
Column: biol-2022-0622-sm3.pdf-228-NAT8
Caption: Supplementary Table 2

Genes (38): AP2B1, ARF5, ARHGAP45, AZI2, BACH1, C19orf44, CAPN13, CXCR6, DEPDC4, ENY2, EXOG, FBRSL1, FRG2B, GANC, ISM1, IVNS1ABP, KAT2A, LRCH3, MAPK7, NOL3, OTOF, PGPEP1, POLR2B, RAB43, RBM27, RPL36A, SH2D7, SLC35E4, SMDT1, SYNE4, TBC1D24, TPBG, TRAF2, TRPC5, USP11, WDR3, WNK1, ZSCAN21
Column: biol-2022-0622-sm3.pdf-229-CA2
Caption: Supplementary Table 2

Genes (34): BAZ2A, BRAT1, C9orf85, CACNG7, EPHB2, EVI5L, FAM20C, JMJD8, LCA5L, M6PR, MPP7, MRGPRE, NPC1L1, NSL1, NUDT11, NUDT7, OLFML2B, PLAC1, PLCD4, PLEKHG4, RBM42, RINL, SEBOX, SEMA3D, SLC22A1, SMIM18, SNRPG, SPAG4, SYT17, TIGD1, URAD, WDR91, ZMYM4, ZYG11A
Column: biol-2022-0622-sm3.pdf-230-LOC10050
Caption: Supplementary Table 2

Genes (33): ABHD1, AMOTL1, BLM, CCDC38, CDKN2AIP, CHCHD6, CLEC14A, DHX40, DYRK4, GPAM, GPR155, HCCS, IL17D, LETM2, LOXL2, MFNG, NAPRT, NCOA7, NIM1K, NRDC, PGD, PPP1R3F, RAB39A, RITA1, SARM1, SIX1, SLC12A2, SLC5A10, ST3GAL1, THRB, TTLL7, USP50, ZNF24
Column: biol-2022-0622-sm3.pdf-231-LINC00839
Caption: Supplementary Table 2

Genes (39): ANKRD2, ANXA3, BAAT, CAVIN4, CEP57L1, DICER1, DNAJC15, GORASP1, GRIN2C, IGF2BP3, LDAH, MACROH2A1, MAX, MRPL50, MTBP, NABP2, NACC1, NAT2, NPBWR2, NUDCD3, OR11H4, P2RY6, PASK, PDS5A, PRKN, PTPN18, RGPD4, RNF4, RTN4, TAPT1, TNFRSF19, TRPV2, VN1R5, WDR83OS, XPOT, ZDHHC14, ZNF197, ZNF501, ZNF70
Column: biol-2022-0622-sm3.pdf-232-ARID1A
Caption: Supplementary Table 2

Genes (42): A2M, ADCY10, ASIP, ATRX, BUB1, CCHCR1, CCSER2, CDKL2, CHID1, CKAP4, CLEC11A, CLPTM1L, COX7C, CREBBP, DBX2, DFFA, EEF1A1, EIF2AK4, EVC2, FTCD, GCNT7, HCRT, KDELR1, LAMB3, MAK, MZT2B, NAT9, NFRKB, P2RX1, PARP3, PCNA, PXMP4, SLC40A1, SMC6, SOBP, STK17A, TBX1, TBX2, TRIM2, VPS26A, WWC1, ZNF639
Column: biol-2022-0622-sm3.pdf-233-INTS9
Caption: Supplementary Table 2

Genes (35): CASP8, CCDC85C, CCDC93, CD200, CEP44, CFAP96, CLK3, CYSLTR1, DVL3, EIF4EBP2, GLDN, H6PD, HMOX2, HYDIN, ID3, LIFR, LRRC14B, MAP3K7, NCOA1, PAF1, PIGT, PWWP2A, REEP2, SEC31A, SLC10A1, SLC67A2, SLC9A2, SLMAP, SPDYE5, TCN1, TMPRSS6, TRAPPC8, UFL1, WIPF3, WSCD1
Column: biol-2022-0622-sm3.pdf-234-MSC
Caption: Supplementary Table 2

Genes (35): AFAP1L1, AP1B1, AQP4, ATXN7L1, COQ9, CXCL5, DCAF1, GTF2E2, HOMER3, IZUMO4, LHX1, MAGEL2, MCAT, MMP21, MSRA, NSMCE2, OSGEP, OSGIN2, PCDHB4, PCNX2, PYY, RAD51AP1, RNF17, SGF29, SH2B1, SNED1, TAF5, TASL, TM9SF3, TMX1, TRIP13, TRMU, VAC14, WTIP, ZNF670
Column: biol-2022-0622-sm3.pdf-235-EGLN1
Caption: Supplementary Table 2

Genes (41): ASB1, BATF3, C5AR1, CDC14A, CNOT12, COA4, DNAJC5, DTNBP1, ERCC6L, FEZ2, FJX1, GABRA5, GPR160, HMGN2, HUNK, LARP6, LCAT, LGALS1, LSG1, MAFK, PDP1, PLCH1, PRCP, RAB13, RAD51D, RARRES1, RBP3, SEC61A1, SIRT1, SLC49A4, SMG9, TAP1, TEKT5, TIPRL, TMEM170A, TRIM59, UBR4, WBP2, ZBTB14, ZNF260, ZNF717
Column: biol-2022-0622-sm3.pdf-236-DNAJA1P5
Caption: Supplementary Table 2

Genes (41): ARL8B, ARMC3, BMPR1A, CATSPERG, CD300C, CIMIP2A, CLDND2, CNKSR1, EGLN2, EIF3E, EIF4E1B, ERG, GFRA1, HLTF, INPP5J, LIPT2, LRR1, MINDY3, MOB3B, PCBD1, PELP1, PLEKHA7, PPIL1, PRR14, PRRT3, PTTG1IP, RIBC2, RPP38, SAMD5, SF3A2, SPATA6L, SUCLA2, SYT15, TENT2, TEX44, THBS1, TIA1, TMEM38B, TMEM94, TNK1, ZNF689
Column: biol-2022-0622-sm3.pdf-237-SRCIN1
Caption: Supplementary Table 2

Genes (39): ACBD4, ACSL5, AP1G2, ARL17A, BAHD1, C12orf75, CATIP, CAV2, CDKN2B, CEP164, CHD9, DPY19L2, EED, EFHD2, EIF2S3, EME1, IFIT5, KAT6A, KIAA0513, LRRC8C, MAN2A2, ME1, PAFAH1B1, PPDPF, PSORS1C2, RUNDC3B, SCN4A, SGPL1, SH2D2A, SHISA7, SUGT1, TCEAL5, TNFSF9, TP53TG3D, TSPOAP1, TUBGCP2, WDR62, ZNF234, ZNF596
Column: biol-2022-0622-sm3.pdf-238-TTC16
Caption: Supplementary Table 2

Genes (45): ACTR5, ADORA2A, C12orf71, CACNG4, CAPN10, CARMIL3, CBX8, CCNA1, CDHR3, CHCHD7, COL28A1, DSTYK, E2F3, EFCAB6, FAM135A, GATM, GGA2, GYPE, HS3ST2, HSDL2, KAT6B, KCTD16, LIN7B, LRRD1, MAP1S, MAP4K5, MTHFD1L, MYBPC2, MYO3A, NUDCD1, ODR4, POLR1B, POLR2F, R3HDM1, RASSF1, RPRM, SASS6, SECTM1, STAC3, TMEM140, TRIM23, VCF2, ZBTB7C, ZNF696, ZPR1
Column: biol-2022-0622-sm3.pdf-239-DDX41
Caption: Supplementary Table 2

Genes (44): ACTC1, ARHGEF17, ARL3, C5orf34, CABP4, CCNJ, CPNE4, DAPK1, DEPDC1, DTD2, FAM78B, GHDC, GMPS, GNG7, GTPBP4, HIP1, KDM4D, LILRB4, MCEMP1, MIB2, NDNF, NSD2, NSUN3, NT5C2, NYAP2, OLIG1, PAH, PCYT1B, PGP, PPP2R1B, PRDX3, REEP3, RRP7A, SLC20A1, SLC30A9, SNF8, SS18, SSTR4, TFAM, TFCP2, TLE1, TWIST1, UROS, WFDC13
Column: biol-2022-0622-sm3.pdf-240-RAB3A
Caption: Supplementary Table 2

Genes (38): ACAP1, ADAM17, ANKAR, CAMK2G, CARD10, CASQ2, CCDC86, CNTROB, CTR9, D2HGDH, DIPK2A, DNASE1L2, ELOVL5, FPGT, FRZB, GSK3A, HEPACAM, LEMD3, MBD6, NKAIN3, NPAT, OR52W1, P2RX2, RCBTB2, SAMD1, SLC26A5, SNW1, SPDYE3, STX12, TBC1D23, TNFSF14, TOX, TSPAN11, UFC1, VWA7, YIPF6, ZNF613, ZSCAN2
Column: biol-2022-0622-sm3.pdf-241-MUT
Caption: Supplementary Table 2

Genes (44): ACO1, ACR, ARFGEF1, ASPHD1, BCL3, BRSK1, C4orf33, CCDC28B, CDKAL1, CEP192, CFAP410, CXCL13, DPF3, DSC1, FGF11, GALNT18, IL22, KATNAL1, KLK10, LCN12, MED7, NAB2, NRDE2, PALM2AKAP2, PCK1, PUS7, RBBP7, RBCK1, RBFOX3, RGS19, RXFP2, SCO1, SLC16A6, SLC4A4, SORBS1, SPRED2, TCEA2, TCFL5, TREX2, UBE2D1, UQCC1, VIPR2, VMO1, YAP1
Column: biol-2022-0622-sm3.pdf-243-CDHR1
Caption: Supplementary Table 2

Genes (37): ALOX15B, ARHGAP20, BMP2K, BZW1, CASP2, CHIT1, CIP2A, DEFB136, DKK1, DNAJC17, DYNC2I2, EFR3B, ERICH6, FKBPL, GSK3B, IGSF21, NOM1, PABPC1, PACSIN2, PDE4A, PGF, PHETA1, POLD1, PPIL3, PYDC1, RHPN1, RIC8B, RPAIN, RTL8A, SMAD4, SPR, SSB, STX6, TMEM147, TRIM41, TRMT2A, USH1G
Column: biol-2022-0622-sm3.pdf-244-ZNF787
Caption: Supplementary Table 2

Genes (38): ACADM, ACTR3C, ANKRD34B, ANXA2, APOL1, ASNS, BRINP3, C6orf136, CFAP73, CNOT6L, CTNNA2, CYP51A1, DDA1, FGF13, FMN1, IL22RA1, MRPL34, NAGS, NOP56, NOX5, NSMAF, OMG, PHF10, POLB, PRKAB1, RASGEF1A, ROR1, SCARF2, ST3GAL4, STX4, TMEM108, TMEM79, TOR1AIP1, TRIM16, TTC7B, UBIAD1, ZKSCAN3, ZNF189
Column: biol-2022-0622-sm3.pdf-245-ZNF580
Caption: Supplementary Table 2

Genes (39): ABCB10, ABHD16B, AGFG2, AIM2, ALKBH2, ANGPTL8, ARHGEF3, BCL6, BRD3, CDC42EP1, CDC5L, CDH13, CLEC4M, COQ5, DDB1, DDOST, EMCN, FLT3LG, GBP7, GPIHBP1, MED16, MSANTD4, NELFA, OBSCN, OPRL1, PARP6, PROX1, PRPF39, QTGAL, RSBN1L, SAV1, SH3GL1, SIGLEC1, SLC7A1, SYTL1, TEAD3, ZNF236, ZNF804B, ZNF829
Column: biol-2022-0622-sm3.pdf-246-RER1
Caption: Supplementary Table 2

Genes (37): ABCB7, ABHD14B, ABL1, C3orf62, CACYBP, CARMIL2, CYB5R2, DDR2, DEFB134, FBXO24, FOXD4, GNAS, GPRC5C, IGSF8, IRF5, LAMA1, METTL21A, MTRR, NME2, NSUN5, OSBPL5, PATL1, PRPS1, PTGFR, RMND5B, RNF112, RPS6KA6, RSU1, RUSF1, SGK3, SLK, SON, STAM2, USP17L1, YWHAH, ZBTB12, ZCCHC8
Column: biol-2022-0622-sm3.pdf-247-CCDC88C
Caption: Supplementary Table 2

Genes (39): ABCG5, AP1S1, AP4M1, APOL3, ATP1B2, CBR3, CCDC198, CLEC4G, COCH, CRYGN, DNAJC24, EPN2, ETV3, FAF2, HDDC2, INPP5K, KCNAB3, KIFBP, LCMT2, LOXHD1, MEA1, MYO5A, NMT1, NOVA2, OR13D1, PAPSS1, PLEK2, PLXDC2, PSORS1C1, RECK, SLC4A10, STK38, SULT1C2, TLK1, TMEM156, YY1AP1, ZDHHC3, ZNF214, ZNF418
Column: biol-2022-0622-sm3.pdf-248-SNN
Caption: Supplementary Table 2

Genes (35): ANKS3, ATAD2, BEGAIN, CPSF1, CPT2, EYA2, GATA2, GATAD1, HK3, HKDC1, IGFN1, IMP4, KBTBD13, KHSRP, KLHL13, NBL1, NOSTRIN, NPAS1, NUDC, OPA1, OR10AD1, PRADC1, PRR29, RBM14, SAAL1, SP3, TMEM81, TOP2A, TPP1, TSC22D3, UBE2E1, VSTM2L, WDR86, WSB1, ZNF484
Column: biol-2022-0622-sm3.pdf-249-ZNF578
Caption: Supplementary Table 2

Genes (40): ACVR2A, AMIGO2, ARID2, CCND2, CCS, DDX27, GHITM, GK, H2BC11, HCFC1, IER5L, IL27RA, KYAT1, LRFN2, MID1IP1, NACC2, NR1H2, PITPNM2, PKIB, PPP1R9A, RBKS, SCAF4, SH3BP5, SKAP1, SKAP2, SLC25A21, SLC9B1, TBCE, TSFM, UCK2, USP51, VOPP1, WDR44, WT1, ZFYVE26, ZNF519, ZNF521, ZNF573, ZNF846, ZNHIT2
Column: biol-2022-0622-sm3.pdf-250-PARD6G-A
Caption: Supplementary Table 2

Genes (41): ALDH18A1, CCDC175, CHRNB4, CNOT8, CYP2U1, EEF1G, ELN, ELOB, FAM13C, FAM149B1, GDAP1, GPHN, HERC4, HNRNPA3, HNRNPH1, LMTK1, MNAT1, MPP4, MXD4, NAP1L4, NPM2, PADI1, PCDHGB6, PLPBP, RAB17, S1PR3, SERPINF1, SLC25A14, SNX24, TAS2R1, TMED1, TMEM179, TMEM235, TTC14, USP24, VPS39, VSIG10, VSTM4, WDR87, ZBED3, ZNF878
Column: biol-2022-0622-sm3.pdf-251-TMEM211
Caption: Supplementary Table 2

Genes (41): ACVRL1, ALDOA, ALPK3, AMIGO1, ARHGEF11, B9D1, BARD1, C1QTNF12, C20orf204, C3AR1, CARD6, CD164, CHMP4C, CIITA, CLEC2B, COL6A1, DESI2, EMP2, FKBP9, GCNT3, HDAC1, HECTD4, HSD17B13, ITGB1BP1, KIF22, KLHDC2, NAALADL2, NOP14, POU2F3, PTOV1, RASGEF1C, RHBDF1, SLC24A1, SLCO1A2, TARS1, TCEA3, THOC2, TNRC6B, TRIO, TUBB2A, WARS2
Column: biol-2022-0622-sm3.pdf-252-JAGN1
Caption: Supplementary Table 2

Genes (37): AGPAT4, ANKRD28, ARHGAP32, ATP2C1, C17orf67, CD274, CMBL, COLEC10, CPS1, CXADR, DCST2, DPH3, DPY30, GALNT2, GAS2L1, GLIS2, GLRA3, GPATCH8, HOXC4, KLRC3, NPHP3, NSG2, OR2L8, PDCD4, RANBP3L, RFC2, RNF144B, SDAD1, SPON1, STAMBPL1, TBC1D22B, TEKT4, TMEM65, TMEM98, TPSD1, UEVLD, WNT3
Column: biol-2022-0622-sm3.pdf-253-TCEB1
Caption: Supplementary Table 2

Genes (41): ADGRL3, CCDC154, CFTR, COPZ1, CPLANE1, DENND6B, DIAPH3, DYNLRB2, DYRK2, ETS2, EXOSC4, FAM124B, GPR152, HOOK2, IMMT, JADE3, KBTBD2, KCNA4, KIAA1755, LNPK, LSS, MIS12, MYT1, PCGF2, PEX39, PLPP6, PROM1, RNASEK, RNF14, RUFY2, SFTPA1, SLC38A2, SLC6A15, SRGAP2, TMEM178A, TNPO1, TRPM2, UBFD1, VPS37A, XPO6, ZRANB2
Column: biol-2022-0622-sm3.pdf-254-PKD1P1
Caption: Supplementary Table 2

Paper: PMC10290283 (part 3 of 7)
